Paper: PMC8045457
Source: Rummagene, which extracts columns of genes from supplementary tables. Genes are given as human symbols even where the study used another organism, and not in the table's order.

Column: v1.xml-Table_4-Atom_No
Genes (6): C2, C4A, C6, C7, C5, C3
